Paper: PMC4300495 (part 5 of 6)
Gene lists read by software from the paper's tables and supplementary files (Rummagene). Names were converted to human gene symbols, whatever the organism studied; row order is not kept.

Column: msb0010-0774-sd22.xlsx-Clusters-Unnamed_198
Genes (9): GTF2E2, ITGB3, MAGOH, MYL3, POLK, PRB3, PRR13, SLC25A37, TNFRSF1B

Column: msb0010-0774-sd22.xlsx-Clusters-Unnamed_199
Genes (9): DNAJC3, GTF2F1, ITIH1, KRCC1, KRT20, MAP4, MYL4, REV1, TPT1

Column: msb0010-0774-sd22.xlsx-Clusters-Unnamed_200
Genes (8): ADAMTSL4, GTF2F2, HACD3, ITIH4, MEX3C, MYO1E, PRL, TRAF1

Column: msb0010-0774-sd22.xlsx-Clusters-Unnamed_201
Genes (9): CRLF3, CXXC5, GTF2I, ITK, MBNL1, NAGA, NECAB2, PROC, TRAF2

Column: msb0010-0774-sd22.xlsx-Clusters-Unnamed_202
Genes (9): BRF1, CTDSPL2, ITPKA, MFAP1, NAGLU, PROS1, SIRT6, TRAF3, ZCCHC10

Column: msb0010-0774-sd22.xlsx-Clusters-Unnamed_203
Genes (9): H1-5, JAK1, MKI67, MPC1, NCAM2, NT5DC3, PRSS3, TENT5C, TRAF5

Column: msb0010-0774-sd22.xlsx-Clusters-Unnamed_204
Genes (9): ALDH6A1, AZIN1, CWC25, H2AZ1, JAK2, NDUFA1, PSMA1, TRAF6, UIMC1

Column: msb0010-0774-sd22.xlsx-Clusters-Unnamed_205
Genes (9): ATP8A2, COXFA4, H2BC3, JAK3, MOV10, PSMA2, RBMX2, TASOR2, TSC1

Column: msb0010-0774-sd22.xlsx-Clusters-Unnamed_206
Genes (9): CHCHD3, H3-3A, KCNJ1, MPL, NDUFAB1, PELO, PSMA3, TTC4, YPEL5

Column: msb0010-0774-sd22.xlsx-Clusters-Unnamed_207
Genes (9): DNAAF5, EXD3, H3-3B, HECA, KDR, MPO, NDUFB5, PSMA4, TNFRSF4

Column: msb0010-0774-sd22.xlsx-Clusters-Unnamed_208
Genes (9): CHTF8, CMPK1, H1-1, KIT, NDUFB7, NUDT1, PSMA5, SOHLH2, UCHL3

Column: msb0010-0774-sd22.xlsx-Clusters-Unnamed_209
Genes (9): HBZ, KNG1, MTHFD1, NDUFB10, NTAQ1, PSMA6, TIPIN, TM7SF3, USP4

Column: msb0010-0774-sd22.xlsx-Clusters-Unnamed_210
Genes (9): AKIRIN2, EZR, HCFC1, KRAS, MYBPC2, NDUFS4, PANK1, PSMA7, WDR70

Column: msb0010-0774-sd22.xlsx-Clusters-Unnamed_211
Genes (9): FANCL, HDAC1, LAIR1, MYH9, NDUFS5, PPIL3, PSMB1, THAP1, WEE1

Column: msb0010-0774-sd22.xlsx-Clusters-Unnamed_212
Genes (9): HDAC2, HEATR1, LAMA2, MYH10, NADSYN1, NEK1, PSMB2, SMIM11, ZFAND5

Column: msb0010-0774-sd22.xlsx-Clusters-Unnamed_213
Genes (9): GAN, GFOD1, HELLS, LAMA5, MYH11, PSMB3, ROR1, SETD5, TMEM33

Column: msb0010-0774-sd22.xlsx-Clusters-Unnamed_214
Genes (9): ATAD3A, CLPP, HGD, LCK, MOB1A, MYL6, OAS2, PSMB4, TRMT13

Column: msb0010-0774-sd22.xlsx-Clusters-Unnamed_215
Genes (9): FANCI, HIC1, LCP2, MYO1C, OTULINL, PIP4K2B, PSMB5, RBM41, SLC67A1

Column: msb0010-0774-sd22.xlsx-Clusters-Unnamed_216
Genes (9): HIF1A, LDLR, MYO1D, P2RY2, PSMB6, QRSL1, SPOP, STRBP, TMX3

Column: msb0010-0774-sd22.xlsx-Clusters-Unnamed_217
Genes (9): BRF2, HEATR5B, HINT1, HNRNPM, LGALS4, MCM10, NSMAF, PCCA, PSMB7

Column: msb0010-0774-sd22.xlsx-Clusters-Unnamed_218
Genes (9): CUL4B, HLF, LGALS8, NAP1L1, PCDH1, PIDD1, PSMB8, RBM47, ZNF446

Column: msb0010-0774-sd22.xlsx-Clusters-Unnamed_219
Genes (8): CUL4A, HMGB1, LRPAP1, NCBP1, PCDHGC3, PPP1R9A, PSMB9, RHOF

Column: msb0010-0774-sd22.xlsx-Clusters-Unnamed_220
Genes (9): CEP72, CUL3, HMGB2, LTK, NUCLEOLIN, PCK2, PSMB10, PUS7, TTC27

Column: msb0010-0774-sd22.xlsx-Clusters-Unnamed_221
Genes (9): BCAM, CUL2, DRG1, HMGN2, PCYT1A, PSMC1, RCOR3, SMPD4, WDR44

Column: msb0010-0774-sd22.xlsx-Clusters-Unnamed_222
Genes (9): CUL1, HMGA1, LY9, NLRP2, PDE2A, PSMC2, RC3H2, RPL10A, UTP6

Column: msb0010-0774-sd22.xlsx-Clusters-Unnamed_223
Genes (9): ATRN, DBNDD2, EPB41L4B, LYN, NR4A1, PDE3B, PSMC3, SNU13, TDP1

Column: msb0010-0774-sd22.xlsx-Clusters-Unnamed_224
Genes (9): FOXA1, LMO3, LZTFL1, NKTR, PCID2, PDE8A, PSMC4, SH2D1A, TTF2

Column: msb0010-0774-sd22.xlsx-Clusters-Unnamed_225
Genes (8): CCNJ, FOXA2, MAGEA12, NME2, PARG, PENK, PSMC5, ZC4H2

Column: msb0010-0774-sd22.xlsx-Clusters-Unnamed_226
Genes (9): ENC1, GATB, HNF4A, MAP2, NOP2, PSMC6, RAD18, TEX11, VSIG10

Column: msb0010-0774-sd22.xlsx-Clusters-Unnamed_227
Genes (9): HNF4G, KIAA1217, MATK, NIPSNAP1, NONO, PGGT1B, PSMD1, RSBN1, WRNIP1

Column: msb0010-0774-sd22.xlsx-Clusters-Unnamed_228
Genes (9): IKBKG, MCAM, MEPE, NPM1, ONECUT1, PGK2, PRTFDC1, PSMD2, ZNHIT6

Column: msb0010-0774-sd22.xlsx-Clusters-Unnamed_229
Genes (9): COPS3, MCF2, PGM3, PLSCR4, PSMD3, RARS2, SLC35F2, TLX2, YBX1

Column: msb0010-0774-sd22.xlsx-Clusters-Unnamed_230
Genes (9): ABCB1, HOXA5, LEPROT, MAP3K4, NTHL1, PAK5, PEA15, PSMD4, XPO5

Column: msb0010-0774-sd22.xlsx-Clusters-Unnamed_231
Genes (9): HOXA9, KCTD9, MET, NUMA1, PBXIP1, PHF2, PSMD5, TRADD, WDR48

Column: msb0010-0774-sd22.xlsx-Clusters-Unnamed_232
Genes (9): AHI1, CCDC191, HOXA10, MFGE8, NVL, PHKA1, PSMD7, TNFRSF25, USP28

Column: msb0010-0774-sd22.xlsx-Clusters-Unnamed_233
Genes (9): BEGAIN, FANCM, HOXA11, KITLG, OAS3, PIP4K2A, PSMD8, RIPK1, ZNF562

Column: msb0010-0774-sd22.xlsx-Clusters-Unnamed_234
Genes (9): AFDN, BIVM, COL20A1, CRADD, HOXB1, OAT, PLA2G4A, PSMD10, SMAP1

Column: msb0010-0774-sd22.xlsx-Clusters-Unnamed_235
Genes (9): HES4, HOXB2, MMP7, OGDH, PLCB4, PSMD11, RNF123, TNFSF14, WDR55

Column: msb0010-0774-sd22.xlsx-Clusters-Unnamed_236
Genes (9): CHTF18, DPP8, HOXB3, MST1R, P4HA1, PLEK, PSMD12, TNFSF13, ZNF250

Column: msb0010-0774-sd22.xlsx-Clusters-Unnamed_237
Genes (9): CDKAL1, CLSPN, HOXB8, MT-ATP8, NTN4, P4HB, PLS1, PSMD13, TNFSF10

Column: msb0010-0774-sd22.xlsx-Clusters-Unnamed_238
Genes (9): HOXC11, KLHL12, MUC1, NCAPG, PMM2, PRDX1, PSME1, TNFSF9, ZNF770

Column: msb0010-0774-sd22.xlsx-Clusters-Unnamed_239
Genes (8): HOXD3, MYBPC3, NIF3L1, P3H1, PCBP1, POLG, PSME2, TNFRSF14

Column: msb0010-0774-sd22.xlsx-Clusters-Unnamed_240
Genes (9): DMRTB1, HOXD4, MMS19, MYLK, PCBP2, PPAT, PTPRK, RIPK2, SLC9D1

Column: msb0010-0774-sd22.xlsx-Clusters-Unnamed_241
Genes (8): HEATR3, HOXD9, MYO6, PCMT1, PRCP, PTPRN2, TNFRSF6B, XPO4

Column: msb0010-0774-sd22.xlsx-Clusters-Unnamed_242
Genes (9): ARGLU1, CARD9, CDK17, DCLRE1C, FADD, HOXD10, NCAM1, PREP, PYCR1

Column: msb0010-0774-sd22.xlsx-Clusters-Unnamed_243
Genes (9): ARHGAP9, HOXD11, LARP1B, NCK1, NOM1, PCYT2, PDE3A, PRKCH, TNFRSF18

Column: msb0010-0774-sd22.xlsx-Clusters-Unnamed_244
Genes (8): AKTIP, DCLRE1B, HOXD12, NEDD9, PDE4D, PRPSAP2, TMEM38B, TNFRSF11A

Column: msb0010-0774-sd22.xlsx-Clusters-Unnamed_245
Genes (9): DSCC1, GORASP1, HOXD13, NF2, PFKFB3, PTGER4, RAD23A, SDAD1, TNFRSF10D

Column: msb0010-0774-sd22.xlsx-Clusters-Unnamed_246
Genes (9): BRCC3, NOS2, PFN2, PNPO, PRMT1, RAD23B, SOWAHC, TNFRSF10B, TWF1

Column: msb0010-0774-sd22.xlsx-Clusters-Unnamed_247
Genes (8): HSD11B2, MCPH1, NADK, NPHP1, PGAM2, RAP1B, SHQ1, TNFRSF10A

Column: msb0010-0774-sd22.xlsx-Clusters-Unnamed_248
Genes (9): DLK2, HSF1, IL18R1, NEIL1, NPHS1, RABGGTA, RBP4, SLC25A3, TBCCD1

Column: msb0010-0774-sd22.xlsx-Clusters-Unnamed_249
Genes (8): DCAF5, GAL3ST4, HSF2, LINS1, NRAS, PI4KB, RBM3, RCVRN

Column: msb0010-0774-sd22.xlsx-Clusters-Unnamed_250
Genes (9): CFLAR, DZANK1, ID1, IPO4, NTF3, PIN1, RHO, RNPEP, ZNF655

Column: msb0010-0774-sd22.xlsx-Clusters-Unnamed_251
Genes (9): GRK1, ID2, KXD1, NTF4, PALB2, PITX3, RPL3L, RPRD1A, SQSTM1

Column: msb0010-0774-sd22.xlsx-Clusters-Unnamed_252
Genes (9): FXYD1, GOLPH3L, ID3, NHEJ1, NOC4L, NTRK1, RPL37, RPN1, TAX1BP1

Column: msb0010-0774-sd22.xlsx-Clusters-Unnamed_253
Genes (9): ATAD5, BCL10, DCTPP1, DDI2, ID4, NTRK2, PLOD1, RPS6KA1, ZNF532

Column: msb0010-0774-sd22.xlsx-Clusters-Unnamed_254
Genes (8): BTRC, IFI16, NTRK3, PLOD2, RMI1, S100A1, S100A2, ZNF426

Column: msb0010-0774-sd22.xlsx-Clusters-Unnamed_255
Genes (9): CCDC25, DDR2, IFI35, NAA15, PLRG1, S100A6, SC5D, STBD1, TRAPPC6A

Column: msb0010-0774-sd22.xlsx-Clusters-Unnamed_256
Genes (9): CHAC1, CLEC11A, IFNA2, PLS3, S100A11, TNFRSF11B, TRPA1, TTI2, TYW1

Column: msb0010-0774-sd22.xlsx-Clusters-Unnamed_257
Genes (8): EXOSC9, IFNAR2, MIS18BP1, MUS81, NOL3, OPHN1, S100B, SCO1

Column: msb0010-0774-sd22.xlsx-Clusters-Unnamed_258
Genes (7): AGPAT5, IFRD1, MAP3K14, OPRK1, PNN, SAA1, SEC14L1

Column: msb0010-0774-sd22.xlsx-Clusters-Unnamed_259
Genes (8): ACER3, ATXN1, BRSK2, P2RX4, POLRMT, RBPJ, SBF2, SGCB

Column: msb0010-0774-sd22.xlsx-Clusters-Unnamed_260
Genes (9): ATAD3B, ATXN7, CXCL8, GCC1, PEBP1, PLCXD1, POU5F1, SGSH, SPAG9

Column: msb0010-0774-sd22.xlsx-Clusters-Unnamed_261
Genes (8): ABHD10, FOXK2, NKAP, PAK1, PPIA, SEL1L, SH2D2A, ST6GAL1

Column: msb0010-0774-sd22.xlsx-Clusters-Unnamed_262
Genes (9): BRIP1, INCENP, PAK2, PLEKHF2, PPIB, SCG5, ST3GAL4, TMEM63B, USP2

Column: msb0010-0774-sd22.xlsx-Clusters-Unnamed_263
Genes (9): AP1AR, ATG12, ATRIP, ING1, PAK3, PPM1A, SHH, STIL, ZC2HC1C

Column: msb0010-0774-sd22.xlsx-Clusters-Unnamed_264
Genes (9): ABRAXAS1, CAMK2N1, ING2, KCTD17, MAP3K13, PDE6D, PPM1B, SIM1, SLC1A3

Column: msb0010-0774-sd22.xlsx-Clusters-Unnamed_265
Genes (8): DEDD, INSM1, PDE6G, PPM1G, RGPD5, SLC4A2, SLC6A3, ZNF408

Column: msb0010-0774-sd22.xlsx-Clusters-Unnamed_266
Genes (9): CARF, CDV3, EIF2AK2, IRF1, PDGFA, PSD2, SLC5A3, SLC6A4, ZMYM4

Column: msb0010-0774-sd22.xlsx-Clusters-Unnamed_267
Genes (9): FAM124B, IRF2, PDGFRA, PRM1, SLC6A6, SLF1, SMPD1, TENT5A, ZMYM6

Column: msb0010-0774-sd22.xlsx-Clusters-Unnamed_268
Genes (9): BAALC, IRF4, KIF21A, LRRFIP2, PDGFRB, PTBP1, SLC6A8, SLX4, SNCB

Column: msb0010-0774-sd22.xlsx-Clusters-Unnamed_269
Genes (9): ANKRD10, ENPP1, IRF5, NUDT18, NUMBL, PTPN3, SLC7A2, SNCA, UBL7

Column: msb0010-0774-sd22.xlsx-Clusters-Unnamed_270
Genes (9): ATP23, COPS2, IRF6, MYO15B, PECAM1, PURA, SLC10A2, SOD1, TBC1D22B

Column: msb0010-0774-sd22.xlsx-Clusters-Unnamed_271
Genes (7): FBXL18, ITGAE, NHERF2, PIK3C2B, PWP2, SLC12A4, SLC48A1

Column: msb0010-0774-sd22.xlsx-Clusters-Unnamed_272
Genes (9): ALDH18A1, CCDC33, JARID2, LONP1, NEK9, PIK3CA, SLC18A2, SRI, TMEM127

Column: msb0010-0774-sd22.xlsx-Clusters-Unnamed_273
Genes (9): ATOSB, DOK4, JUN, NAF1, PIK3CB, RAD21, SH3BP5, SLC19A1, SRP54

Column: msb0010-0774-sd22.xlsx-Clusters-Unnamed_274
Genes (7): ATG5, JUNB, PIK3CD, RANGAP1, SLC20A2, SULT1A3, TIMM50

Column: msb0010-0774-sd22.xlsx-Clusters-Unnamed_275
Genes (8): CEP70, JUND, MAPK8IP1, PIK3CG, RARS1, SMPD2, TBXA2R, TUBA3E

Column: msb0010-0774-sd22.xlsx-Clusters-Unnamed_276
Genes (9): APBA3, CAPN15, DYNLT1, FOXJ2, HELQ, KPNB1, PIK3R1, RASGRF2, TSGA10

Column: msb0010-0774-sd22.xlsx-Clusters-Unnamed_277
Genes (9): IQCN, KPNA2, MYNN, PIK3R2, RBM4, RMI2, RNF7, SORD, TF

Column: msb0010-0774-sd22.xlsx-Clusters-Unnamed_278
Genes (9): ARAP1, CEP44, IKBKE, KPNA4, NXT2, PKLR, RGS3, SPR, TFPI

Column: msb0010-0774-sd22.xlsx-Clusters-Unnamed_279
Genes (9): CEP135, KRT32, MSI2, PLAUR, RNASE2, SLC50A1, SPRR2G, TFR2, TSC22D4

Column: msb0010-0774-sd22.xlsx-Clusters-Unnamed_280
Genes (9): HUS1B, HYI, LBR, LRRC8A, PLCG1, PPIP5K1, RNASE3, SQLE, TFRC

Column: msb0010-0774-sd22.xlsx-Clusters-Unnamed_281
Genes (8): LMO1, LRRC14, NEK7, PLCG2, RO60, TCF7L1, TG, WDR45B

Column: msb0010-0774-sd22.xlsx-Clusters-Unnamed_282
Genes (8): DCAF1, ELOVL4, LMO2, PLD2, PLEKHA7, RAMAC, TGM1, TMEM9B

Column: msb0010-0774-sd22.xlsx-Clusters-Unnamed_283
Genes (9): KRTAP4-12, LMX1A, NRIP3, PLXNA1, RAD9B, RP9, STK10, TBKBP1, THBS1

Column: msb0010-0774-sd22.xlsx-Clusters-Unnamed_284
Genes (9): EME1, KLF10, LYL1, PLXNB1, RPL3, SAR1A, STXBP2, USHBP1, ZFYVE16

Column: msb0010-0774-sd22.xlsx-Clusters-Unnamed_285
Genes (8): MARCKS, NCALD, PRCC, RASSF2, RPL4, SULT1A1, TK1, ZNG1B

Column: msb0010-0774-sd22.xlsx-Clusters-Unnamed_286
Genes (8): ATG13, MXD1, PRKCB, RPL5, SAMD3, SUOX, TMEM167B, TMSB4X

Column: msb0010-0774-sd22.xlsx-Clusters-Unnamed_287
Genes (8): CLEC3B, MAD2L1, PRKCD, RNF168, RPL6, SURF6, TBC1D5, TCHP

Column: msb0010-0774-sd22.xlsx-Clusters-Unnamed_288
Genes (8): CHPT1, DLGAP5, PRKCE, RPL7, SMAD1, SYCP1, THAP5, TNS1

Column: msb0010-0774-sd22.xlsx-Clusters-Unnamed_289
Genes (9): EME2, HSP90B1, KEAP1, LZTS2, PKN2, RPL7A, SMAD2, SYPL1, TULP4

Column: msb0010-0774-sd22.xlsx-Clusters-Unnamed_290
Genes (8): CUL7, DCTN5, MAP2K1, PITHD1, RPL8, SMAD3, TBCE, TSHR

Column: msb0010-0774-sd22.xlsx-Clusters-Unnamed_291
Genes (9): APLF, PDSS2, PRLR, RPL9, SMAD4, TECPR2, TTR, ZNF354A, ZNF559

Column: msb0010-0774-sd22.xlsx-Clusters-Unnamed_292
Genes (8): KLHL21, LDAF1, PTK2, RHOXF2, RPL10, SMAD5, TIAL1, TXN

Column: msb0010-0774-sd22.xlsx-Clusters-Unnamed_293
Genes (8): PHTF2, PTK6, RABGAP1L, RPL11, SEC62, SMAD6, TYR, ZNF594

Column: msb0010-0774-sd22.xlsx-Clusters-Unnamed_294
Genes (8): DOLPP1, IQSEC1, POLN, PTPN1, RPL12, SMAD7, SPZ1, UBA52

Column: msb0010-0774-sd22.xlsx-Clusters-Unnamed_295
Genes (8): ACCS, GSTK1, PTPN6, RPL13, SLC39A10, SMAD9, UBE2G1, USP15

Column: msb0010-0774-sd22.xlsx-Clusters-Unnamed_296
Genes (5): BEX2, MAF, PTPN11, RPL15, UCP1

Column: msb0010-0774-sd22.xlsx-Clusters-Unnamed_297
Genes (8): LNX1, MAFG, NIPAL3, PTPN12, RPL17, TNFAIP2, TNFSF15, UFD1

Column: msb0010-0774-sd22.xlsx-Clusters-Unnamed_298
Genes (9): CRACR2A, H2AC19, MAGEA2, PTPN13, RBX1, RPL18, SELENON, TPMT, UQCRC1

Column: msb0010-0774-sd22.xlsx-Clusters-Unnamed_299
Genes (8): CASP8AP2, MAP6, NDRG3, PTPRA, RPL18A, TPP2, UQCRC2, ZNF607

Column: msb0010-0774-sd22.xlsx-Clusters-Unnamed_300
Genes (7): MAX, PTPRC, REXO1, RPL19, TANK, TPTE, VCP

Column: msb0010-0774-sd22.xlsx-Clusters-Unnamed_301
Genes (7): MAZ, PTPRF, RPL21, SCAF4, TOM1, VWF, ZC3H10

Column: msb0010-0774-sd22.xlsx-Clusters-Unnamed_302
Genes (8): CNOT6, IL18BP, LINGO1, MBD1, PTPRH, RPL22, TRPM2, WARS1

Column: msb0010-0774-sd22.xlsx-Clusters-Unnamed_303
Genes (7): KLHL8, MDM2, OPTN, PHLDA2, PTPRJ, RPL23A, WFS1

Column: msb0010-0774-sd22.xlsx-Clusters-Unnamed_304
Genes (6): MDM4, NAMPT, PTPRM, RPL24, TULP3, WDFY1

Column: msb0010-0774-sd22.xlsx-Clusters-Unnamed_305
Genes (8): FBF1, MECP2, NECTIN1, POGK, RPL26, TRIM13, UBC, ZNF20

Column: msb0010-0774-sd22.xlsx-Clusters-Unnamed_306
Genes (8): DGCR6L, FHIP2A, MEF2A, PXN, RPL27, UCK2, USPL1, ZNF33A

Column: msb0010-0774-sd22.xlsx-Clusters-Unnamed_307
Genes (8): BORCS8-MEF2B, CCDC120, RAB13, RPL30, TRAIP, UQCRFS1, ZNF135, ZNF529

Column: msb0010-0774-sd22.xlsx-Clusters-Unnamed_308
Genes (8): IFT20, MEF2C, RAC1, RAP2C, RPL27A, TNIP1, TUBA1A, WNT10B

Column: msb0010-0774-sd22.xlsx-Clusters-Unnamed_309
Genes (8): AIMP2, CXCL16, KLHL41, MEF2D, RAC2, RPL28, WNT11, ZNF439

Column: msb0010-0774-sd22.xlsx-Clusters-Unnamed_310
Genes (7): GET1, MEIS1, NOD1, RAF1, RPL29, TRIM41, ZNF77

Column: msb0010-0774-sd22.xlsx-Clusters-Unnamed_311
Genes (7): MEIS2, RALA, RPL31, TLNRD1, TUBGCP3, UBXN8, XDH

Column: msb0010-0774-sd22.xlsx-Clusters-Unnamed_312
Genes (7): ELOVL5, MEN1, RALGDS, RPL32, TAB1, USP5, ZFX

Column: msb0010-0774-sd22.xlsx-Clusters-Unnamed_313
Genes (8): MFAP4, MKKS, NAPB, PIBF1, RAP1A, RPL34, ZNF711, ZNF764

Column: msb0010-0774-sd22.xlsx-Clusters-Unnamed_314
Genes (7): CIITA, PFDN6, RAP1GAP, RPL35A, TIFA, USP9X, ZNF12

Column: msb0010-0774-sd22.xlsx-Clusters-Unnamed_315
Genes (8): ATG7, GOLPH3, MITF, RAP1GDS1, RPL37A, UBL4A, ZNF22, ZNF276

Column: msb0010-0774-sd22.xlsx-Clusters-Unnamed_316
Genes (8): KMT2A, LAGE3, RAP2A, RBCK1, RPL38, SNX16, ZNF101, ZNF28

Column: msb0010-0774-sd22.xlsx-Clusters-Unnamed_317
Genes (8): CAMKK2, EOMES, FOXO4, HERPUD2, RAP2B, RPL36A, SDSL, ZKSCAN1

Column: msb0010-0774-sd22.xlsx-Clusters-Unnamed_318
Genes (8): DTX2, GMCL1, NR3C2, PSMG1, RAPSN, RPLP0, TNFSF13B, ZNF45

Column: msb0010-0774-sd22.xlsx-Clusters-Unnamed_319
Genes (8): GIGYF1, LAMTOR3, MAP3K2, MNT, RASA1, RHPN1, RPLP2, ZNF84

Column: msb0010-0774-sd22.xlsx-Clusters-Unnamed_320
Genes (8): MBTPS1, MOS, MRPL12, RET, SLC71A1, TENT5B, TRAF3IP2, ZNF222

Column: msb0010-0774-sd22.xlsx-Clusters-Unnamed_321
Genes (7): ACBD3, CITED1, CLPX, EVI5L, HERC3, RHEB, RPN2

Column: msb0010-0774-sd22.xlsx-Clusters-Unnamed_322
Genes (8): CREB3L2, DHRS1, MSX2, RIT2, RPS2, USP13, USP19, ZNF142

Column: msb0010-0774-sd22.xlsx-Clusters-Unnamed_323
Genes (8): BATF2, HAP1, MALT1, MTF1, RIT1, RPS3, S100PBP, ZNF146

Column: msb0010-0774-sd22.xlsx-Clusters-Unnamed_324
Genes (6): MT-ND5, RLF, RNF112, RPS3A, SUGT1, USP14

Column: msb0010-0774-sd22.xlsx-Clusters-Unnamed_325
Genes (8): CATSPER1, COPS8, FNDC3B, ITGB1BP1, MXI1, ROCK1, RPS4X, ZNF185

Column: msb0010-0774-sd22.xlsx-Clusters-Unnamed_326
Genes (8): CASD1, MIEF2, MYB, PRDX3, ROS1, RPS5, ZBTB22, ZNF223

Column: msb0010-0774-sd22.xlsx-Clusters-Unnamed_327
Genes (8): COPS6, MYBL1, RPS6, RPS6KB2, SLC30A1, SLC30A5, TIPE1, ZNF235

Column: msb0010-0774-sd22.xlsx-Clusters-Unnamed_328
Genes (7): ALMS1, COPS5, MYBL2, REEP1, RPS7, RRAS, TXNL1

Column: msb0010-0774-sd22.xlsx-Clusters-Unnamed_329
Genes (7): ADAP1, CPNE6, MARCKSL1, MYCL, RPS8, RTKN, SCG2

Column: msb0010-0774-sd22.xlsx-Clusters-Unnamed_330
Genes (8): CLIP1, GRAMD2B, MANF, MYCN, NEU4, NMT2, RIPK3, RPS9

Column: msb0010-0774-sd22.xlsx-Clusters-Unnamed_331
Genes (7): EIF2AK3, MYF5, RPS10, SCN2A, SNRNP35, TUSC3, ZFAND2B

Column: msb0010-0774-sd22.xlsx-Clusters-Unnamed_332
Genes (8): AAAS, AFAP1L1, BAG5, KATNA1, MYF6, PDCL3, RPS11, SCN4A

Column: msb0010-0774-sd22.xlsx-Clusters-Unnamed_333
Genes (8): BAG4, CCL3, CDC37, IFT88, MYOD1, RALYL, RPS12, SLC25A23

Column: msb0010-0774-sd22.xlsx-Clusters-Unnamed_334
Genes (6): BAG3, CCL4, GLMN, KRT72, MYOG, RPS13

Column: msb0010-0774-sd22.xlsx-Clusters-Unnamed_335
Genes (7): BAG2, EFHD2, GTPBP6, PPP1R12A, RASSF1, RPS14, SELE

Column: msb0010-0774-sd22.xlsx-Clusters-Unnamed_336
Genes (8): ACOX3, IRAK3, MYT1, PDIA4, PRICKLE1, RPS15, SELP, TTPAL

Column: msb0010-0774-sd22.xlsx-Clusters-Unnamed_337
Genes (8): CCDC42, DUSP10, H2AC13, IRX1, NAB1, RPS15A, SELENOP, SNCAIP

Column: msb0010-0774-sd22.xlsx-Clusters-Unnamed_338
Genes (7): NAB2, NXPH3, PDE4DIP, RPS16, SH3BGRL, THOC6, ZNF417

Column: msb0010-0774-sd22.xlsx-Clusters-Unnamed_339
Genes (7): CTRC, H2AC6, NAP1L4, PANK3, RPS17, SH3BP2, UBE3C

Column: msb0010-0774-sd22.xlsx-Clusters-Unnamed_340
Genes (8): AKIRIN1, ANKRD35, EDEM1, GABARAP, H2BC9, NEUROG1, RPS18, SHB

Column: msb0010-0774-sd22.xlsx-Clusters-Unnamed_341
Genes (7): EXOC8, GABARAPL2, H3C4, HERPUD1, NF1, RPS19, SHC1

Column: msb0010-0774-sd22.xlsx-Clusters-Unnamed_342
Genes (7): CATSPERT, ICE2, NFATC1, RASAL1, RPS20, SLA, TFEC

Column: msb0010-0774-sd22.xlsx-Clusters-Unnamed_343
Genes (7): NFATC2, NLRP1, RAD54L, RPS21, SLAMF1, TOMM20, UPP2

Column: msb0010-0774-sd22.xlsx-Clusters-Unnamed_344
Genes (8): CARD8, NFATC4, PSMD6, RPS23, SLC1A2, SLC43A1, TTC14, ZDHHC14

Column: msb0010-0774-sd22.xlsx-Clusters-Unnamed_345
Genes (8): CYP4F2, DPPA2, MAPRE1, NFE2, RPS24, SLC8A1, TOMM70, ZFAND1

Column: msb0010-0774-sd22.xlsx-Clusters-Unnamed_346
Genes (7): BARX2, IQUB, MFN2, NFE2L1, RPS25, SLC9A2, WDFY3

Column: msb0010-0774-sd22.xlsx-Clusters-Unnamed_347
Genes (7): AGMAT, DAAM1, HUWE1, NFE2L2, PRPF18, RPS26, SOS1

Column: msb0010-0774-sd22.xlsx-Clusters-Unnamed_348
Genes (8): CAMKMT, FAIM2, NFIB, PPIF, RPS27, RRP1, SOS2, ZNF567

Column: msb0010-0774-sd22.xlsx-Clusters-Unnamed_349
Genes (7): NFIX, PHLPP2, PIP4K2C, PLPP1, PSME3, RPS27A, SRC

Column: msb0010-0774-sd22.xlsx-Clusters-Unnamed_350
Genes (8): LRRN4, NFKB1, PLPP3, PSMD14, RRBP1, SLC68A1, STAT5A, WDTC1

Column: msb0010-0774-sd22.xlsx-Clusters-Unnamed_351
Genes (8): CCDC116, NFKB2, OASL, S100A9, STAT5B, TBC1D9B, TCTN2, TIMM17B

Column: msb0010-0774-sd22.xlsx-Clusters-Unnamed_352
Genes (8): ABCC4, DCAKD, ERP44, KCNK5, NFKBIE, SAFB, SYK, ZNF679

Column: msb0010-0774-sd22.xlsx-Clusters-Unnamed_353
Genes (8): ABCB11, CDK2AP2, NFX1, SAG, SYN1, TENT5D, VWA8, ZNF696

Column: msb0010-0774-sd22.xlsx-Clusters-Unnamed_354
Genes (8): ERC1, ERMP1, NFYA, PDE5A, SALL1, STUB1, SYP, TCEANC

Column: msb0010-0774-sd22.xlsx-Clusters-Unnamed_355
Genes (8): ALDH4A1, ATXN2, CRISP3, DENND1C, NFYB, TBC1D2B, TCN1, ZFC3H1

Column: msb0010-0774-sd22.xlsx-Clusters-Unnamed_356
Genes (8): CCL14, CUL9, GARIN6, NFYC, PSME3IP1, STX10, TCN2, UBAC1

Column: msb0010-0774-sd22.xlsx-Clusters-Unnamed_357
Genes (7): DNAH11, NAA25, NHLH1, SDHA, SEC24B, TAB2, TEC

Column: msb0010-0774-sd22.xlsx-Clusters-Unnamed_358
Genes (8): EEF2KMT, HAX1, MAST2, NHLH2, PAGE1, TGFB1I1, TRAPPC2, ZNF556

Column: msb0010-0774-sd22.xlsx-Clusters-Unnamed_359
Genes (8): ABCC3, CBY2, DEAF1, IFT74, NKX2-2, SFPQ, TBC1D9, TGFBI

Column: msb0010-0774-sd22.xlsx-Clusters-Unnamed_360
Genes (8): CTNNAL1, FAM124A, MAPK8IP3, NKX3-1, SRSF1, THY1, TMEM134, UBD

Column: msb0010-0774-sd22.xlsx-Clusters-Unnamed_361
Genes (8): ATG4B, CDS2, CFAP53, CNOT2, COQ10B, DCTN2, SRSF2, TIAM1

Column: msb0010-0774-sd22.xlsx-Clusters-Unnamed_362
Genes (8): ERLIN1, FAM13C, FBXL7, MTMR1, NOTCH1, PRR3, SRSF3, TLN1

Column: msb0010-0774-sd22.xlsx-Clusters-Unnamed_363
Genes (8): BEND7, CYB5B, GGH, NOTCH4, NPRL2, SRSF4, TBC1D1, TM7SF2

Column: msb0010-0774-sd22.xlsx-Clusters-Unnamed_364
Genes (8): ALKBH1, FBXO28, LILRB1, NPAS2, RFX6, SLC25A32, SRSF5, TRIO

Column: msb0010-0774-sd22.xlsx-Clusters-Unnamed_365
Genes (8): ALDH1A2, DTX4, NPAT, SRSF6, STAC3, TMX1, TSC2, YIF1A

Column: msb0010-0774-sd22.xlsx-Clusters-Unnamed_366
Genes (7): CDC123, GADD45G, KCNRG, NPPA, RHOBTB2, SRSF7, TUB

Column: msb0010-0774-sd22.xlsx-Clusters-Unnamed_367
Genes (6): NRDC, SLC5A6, SYNE2, TRA2B, TSPAN14, TUBG1

Column: msb0010-0774-sd22.xlsx-Clusters-Unnamed_368
Genes (7): BUD31, KANSL1, NRF1, PLCB1, SEC61B, SHMT1, TYK2

Column: msb0010-0774-sd22.xlsx-Clusters-Unnamed_369
Genes (7): NETO2, NUP88, OS9, PHLPP1, PHOX2B, ST3GAL3, TYRO3

Column: msb0010-0774-sd22.xlsx-Clusters-Unnamed_370
Genes (7): COL14A1, KLHL18, NUP98, RTL8C, SFXN3, SLC2A1, STIP1

Column: msb0010-0774-sd22.xlsx-Clusters-Unnamed_371
Genes (8): ADRM1, AIF1L, FAM153A, FBXW11, NR4A2, RAB29, SLC25A1, VAV1

Column: msb0010-0774-sd22.xlsx-Clusters-Unnamed_372
Genes (7): KYNU, NUDT21, SIX6, SMN1, UBR2, VCL, ZNF707

Column: msb0010-0774-sd22.xlsx-Clusters-Unnamed_373
Genes (8): AMMECR1L, MAGEB18, OBSL1, OVOL1, SEMA5A, SMN2, UBE2C, VEGFC

Column: msb0010-0774-sd22.xlsx-Clusters-Unnamed_374
Genes (8): FAM107B, FAM131C, ICE1, PAX3, PSTPIP2, RPP14, SUMO2, VLDLR

Column: msb0010-0774-sd22.xlsx-Clusters-Unnamed_375
Genes (7): FAF1, FBXO46, GPRC5A, KCTD4, PAX5, SNRNP70, WAS

Column: msb0010-0774-sd22.xlsx-Clusters-Unnamed_376
Genes (7): ERLIN2, NFS1, PAX6, RIOK1, SNRPA, TNFRSF13B, WIPF1

Column: msb0010-0774-sd22.xlsx-Clusters-Unnamed_377
Genes (7): FRMD8, LAT2, PAPSS2, PAX7, PRAME, RNF139, SNRPA1

Column: msb0010-0774-sd22.xlsx-Clusters-Unnamed_378
Genes (8): CASP14, DDI1, EIF1AY, PBX1, PDAP1, SNRPB, SYT15, YES1

Column: msb0010-0774-sd22.xlsx-Clusters-Unnamed_379
Genes (8): KRT75, LRRC18, PBX3, RUSC1, SEC31A, SNRPB2, STARD3NL, ZAP70

Column: msb0010-0774-sd22.xlsx-Clusters-Unnamed_380
Genes (7): PCNT, RABGAP1, SCAP, SLC16A3, SNRPC, TM2D1, ZNF175

Column: msb0010-0774-sd22.xlsx-Clusters-Unnamed_381
Genes (7): ARB2A, FAM50A, HMGXB3, LY96, MAP3K12, PDE6B, SNRPD1

Column: msb0010-0774-sd22.xlsx-Clusters-Unnamed_382
Genes (8): ANTXR1, CEP152, GABARAPL1, NPHS2, PEG3, SNRPD2, SYNGR3, ZBTB8A

Column: msb0010-0774-sd22.xlsx-Clusters-Unnamed_383
Genes (6): CXCR4, IL17RA, KIF21B, PER1, SNRPD3, SYNGR2

Column: msb0010-0774-sd22.xlsx-Clusters-Unnamed_384
Genes (7): BCL2L13, EIF1AD, KIF1B, PGC, SNRPE, STAM, SYNGR1

Column: msb0010-0774-sd22.xlsx-Clusters-Unnamed_385
Genes (6): NEMF, PGR, SHOC2, SNRPF, SUN2, ZBED3

Column: msb0010-0774-sd22.xlsx-Clusters-Unnamed_386
Genes (7): FBXO7, FGF23, PHB1, SLC16A7, SNRPG, TMEM101, UBXN4

Column: msb0010-0774-sd22.xlsx-Clusters-Unnamed_387
Genes (7): FAF2, FBXL2, PHKB, RND2, SLC33A1, SNRPN, ZNF528

Column: msb0010-0774-sd22.xlsx-Clusters-Unnamed_388
Genes (7): ABTB2, IL32, MAK16, MIA, PIK3C2G, PSME4, SOD2

Column: msb0010-0774-sd22.xlsx-Clusters-Unnamed_389
Genes (7): ARL6IP1, CCPG1, PIM1, SERF1A, SLC71A2, SON, TECPR1

Column: msb0010-0774-sd22.xlsx-Clusters-Unnamed_390
Genes (6): BCAR3, CACNA2D2, DCAF12, DNAJC13, PITX1, SOX3

Column: msb0010-0774-sd22.xlsx-Clusters-Unnamed_391
Genes (7): CBR4, LTBP4, MTHFD1L, PITX2, SPTBN1, STK17A, UBR4

Column: msb0010-0774-sd22.xlsx-Clusters-Unnamed_392
Genes (6): ECPAS, NCK2, PKNOX1, SAMHD1, SPTBN2, WDR46

Column: msb0010-0774-sd22.xlsx-Clusters-Unnamed_393
Genes (7): ADGRG1, KBTBD2, PLAG1, SLC44A1, SORBS2, SRP14, TMTC4

Column: msb0010-0774-sd22.xlsx-Clusters-Unnamed_394
Genes (7): CHMP2B, IRS4, MORC3, PLAGL1, PTER, SRP19, TMEM209

Column: msb0010-0774-sd22.xlsx-Clusters-Unnamed_395
Genes (7): MAP4K3, PLAGL2, PSD4, RAB2B, SRP68, TBC1D10B, TGM5

Column: msb0010-0774-sd22.xlsx-Clusters-Unnamed_396
Genes (6): DDAH2, PIK3R3, PML, RAB28, SRP72, UBXN7

Column: msb0010-0774-sd22.xlsx-Clusters-Unnamed_397
Genes (7): ADIPOQ, ARHGAP19, CARHSP1, ITGA10, LTN1, PRRX1, SRPK1

Column: msb0010-0774-sd22.xlsx-Clusters-Unnamed_398
Genes (7): DCAF4, FADS2, HSPBP1, PON2, PPFIA3, SLC35D4, SRPK2

Column: msb0010-0774-sd22.xlsx-Clusters-Unnamed_399
Genes (7): CIPC, CYP7B1, PLD3, POU1F1, SSB, TNFSF11, TRPC4AP

Column: msb0010-0774-sd22.xlsx-Clusters-Unnamed_400
Genes (7): FKBP8, ITM2A, ITPRID2, KIF26A, POU2AF1, SKAP1, SSH2

Column: msb0010-0774-sd22.xlsx-Clusters-Unnamed_401
Genes (7): ANKRD13A, FBXW2, GGPS1, NGEF, POU2F1, SOCS1, STAU1

Column: msb0010-0774-sd22.xlsx-Clusters-Unnamed_402
Genes (7): DCAF13, FBXL3, IRS2, NAPSA, POU2F2, SUPT6H, ZSWIM1

Column: msb0010-0774-sd22.xlsx-Clusters-Unnamed_403
Genes (7): FBXO2, KIAA2013, PGS1, POU3F1, RNF19A, SNX4, TARBP2

Column: msb0010-0774-sd22.xlsx-Clusters-Unnamed_404
Genes (7): ADAM15, FBXL6, KLK13, OTULIN, POU3F2, SLC4A7, TCEA2

Column: msb0010-0774-sd22.xlsx-Clusters-Unnamed_405
Genes (6): FBXL5, GCFC2, HERC4, IQGAP1, POU3F3, SPTLC2

Column: msb0010-0774-sd22.xlsx-Clusters-Unnamed_406
Genes (7): CCDC69, CD84, FAM110B, FBXL4, GDF15, POU3F4, TCF15

Column: msb0010-0774-sd22.xlsx-Clusters-Unnamed_407
Genes (7): EEF1E1, FBXW8, POU4F2, SAMD1, SOCS2, TCOF1, TIAM2

Column: msb0010-0774-sd22.xlsx-Clusters-Unnamed_408
Genes (6): ASAP2, DYNLT2, FBXO22, OSTF1, PPA1, TECR

Column: msb0010-0774-sd22.xlsx-Clusters-Unnamed_409
Genes (6): CKAP2, FBXO8, GMFG, PPARA, SYNJ2, VCF2

Column: msb0010-0774-sd22.xlsx-Clusters-Unnamed_410
Genes (7): ANGEL2, ARHGEF7, FBXO6, PPARD, TGM3, TP53I11, TRMT2A

Column: msb0010-0774-sd22.xlsx-Clusters-Unnamed_411
Genes (7): CACYBP, EI24, FBXO4, PPARG, TCEAL8, TLE3, VNN2

Column: msb0010-0774-sd22.xlsx-Clusters-Unnamed_412
Genes (5): EIF2AK1, FBXO3, PPP1CB, SNURF, TMPO

Column: msb0010-0774-sd22.xlsx-Clusters-Unnamed_413
Genes (7): ANKRD40, HSPB8, MINPP1, PPP1CC, SERP1, SKAP2, TOP1

Column: msb0010-0774-sd22.xlsx-Clusters-Unnamed_414
Genes (7): APOBEC3B, BTF3L4, ERLEC1, HSPB7, PPP1R10, TPH1, WASF1

Column: msb0010-0774-sd22.xlsx-Clusters-Unnamed_415
Genes (7): ENTPD4, MYADM, PALD1, PKIB, RPS6KA6, TPI1, WASL

Column: msb0010-0774-sd22.xlsx-Clusters-Unnamed_416
Genes (7): CENPL, CREB5, IL37, MAPK1, MPZL1, NKIRAS2, TPM4

Column: msb0010-0774-sd22.xlsx-Clusters-Unnamed_417
Genes (6): LAMTOR2, MAPK7, NFE2L3, SOCS3, TPR, UBE2S

Column: msb0010-0774-sd22.xlsx-Clusters-Unnamed_418
Genes (5): DOK2, HTRA2, MAPK11, NTMT1, TTC5

Column: msb0010-0774-sd22.xlsx-Clusters-Unnamed_419
Genes (7): AIP, DMKN, DROSHA, MICAL2, NKIRAS1, PROP1, TUBA4A

Column: msb0010-0774-sd22.xlsx-Clusters-Unnamed_420
Genes (6): CARD10, DNAJA3, PLCH2, PROX1, TUBA3C, ZNF561

Column: msb0010-0774-sd22.xlsx-Clusters-Unnamed_421
Genes (7): PIGM, PSMC3IP, PSMD9, SKIC3, TBK1, TUFM, USP6

Column: msb0010-0774-sd22.xlsx-Clusters-Unnamed_422
Genes (7): MMGT1, PTMA, RRP9, TRA2A, TTLL4, U2AF1, USP25

Column: msb0010-0774-sd22.xlsx-Clusters-Unnamed_423
Genes (6): ARHGEF1, DEPDC5, EEF2K, PTMS, SAC3D1, UBA7
